Paper: PMC11090847
Source: Rummagene, which extracts columns of genes from supplementary tables. Genes are given as human symbols even where the study used another organism, and not in the table's order.

Column: 23362Supplementary_Data-20231128.pdf-4-Unnamed_4
Genes (13): ABLIM1 ACKR1 CD80 FADS2 GALNT18 IL19 LZIC MAN1A2 PDE4B PPP4R3A RRM1 SFMBT2 SYDE2

Column: 23362Supplementary_Data-20231128.pdf-5-RASL12
Genes (18): ATAD2B C19orf38 CDC25B CSE1L CTNNBL1 DAPK2 DLGAP1 INSR KCNN1 NRP2 RBFOX1 SF3B1 SLC38A8 SPAST STX8 TRPC4AP USP3 ZNF28

Column: 23362Supplementary_Data-20231128.pdf-6-BAGE2
Genes (13): COL6A1 CTBP1 DCTD FHDC1 GRIA2 KIF25 LRBA POLR1C SHISAL1 SLC5A4 SMN2 TAFA5 TRAT1

Column: 23362Supplementary_Data-20231128.pdf-8-Gene_Symbol
Genes (14): AKR1E2 CCDC7 DTL EBF3 EIF4G3 FBXW4 JAK1 KIF20B KPNA6 LRRC4C PLCE1 SLC2A5 SOAT1 TCF7L2

Column: 23362Supplementary_Data-20231128.pdf-9-Unnamed_0
Genes (15): AKAP6 ALX4 AQR BARX2 CAPRIN2 DLG2 FUT8 GPC6 KCNQ1 NEMF PRKCH RAD51B RNF10 RNF141 RUBCNL

Column: 23362Supplementary_Data-20231128.pdf-10-CARMAL
Genes (16): ARHGEF18 AXIN1 CDK12 HYDIN LOXL1 MED26 MPRIP NCOR1 RAB37 SIGLEC5 SLC47A1 WWP2 XRCC1 ZNF18 ZNF420 ZSWIM4

Column: 23362Supplementary_Data-20231128.pdf-11-Unnamed_0
Genes (20): ADCY3 ALK AP1B1 CRACDL CREB1 GMCL1 ITSN1 KCNH7 KCNJ3 MACROD2 MYBL2 NYAP2 PTPRT ROCK2 SEC23B SYN3 TIAM1 TNRC6B VWA3B ZNF804A

Column: 23362Supplementary_Data-20231128.pdf-12-KIF9AS1
Genes (17): ANK2 APBB2 ARB2A CARMIL1 CPNE4 FHIT GRID2 IQGAP2 MTMR12 NRROS PARL PDE4D PDGFC PLCH1 SACM1L SYNPR THBS4

Column: 23362Supplementary_Data-20231128.pdf-13-CGA
Genes (11): BAIAP2L1 CADPS2 CEP41 COL28A1 CREB5 LIN28B MICU3 PRKN REV3L SAMD12 SND1

Column: 23362Supplementary_Data-20231128.pdf-14-MSRA
Genes (11): ADRA1A BRD10 C5 KCNB2 PCDH11X PTPN3 RAB9B SRPX2 SURF4 TENM1 ZNF169
